Paper: PMC7180561
Gene lists read by software from the paper's tables and supplementary files (Rummagene). Names were converted to human gene symbols, whatever the organism studied; row order is not kept.

Column: TCA-11-1129-s002.docx-0-Gene
Caption: in the GDSC database that were also significantly enriched in the KEGG pathway (Table **S2**)  Table S2 The mutation frequency of differentiated genes in HCC827‐TR cell lines  Click here for additional data file
Genes (47): ABCA13, ADH7, AGAP2, AMOT, ANGPT2, AXIN2, CDH4, COL1A2, COL4A4, COL4A5, CSH2, CTNNA2, EIF3A, EPHB4, FAXDC2, FGF2, FLNA, GP6, GRIN3B, H4C1, HTR3E, HYAL3, LIFR, LILRA1, LTBP1, MYH13, MYH14, MYH9, MYL7, NCBP1, NOTCH1, NUDT16, PEX12, PIGM, PLK1, PNLIPRP1, PNPLA2, POLE2, POLR2H, PPAT, PTGFR, STAT5A, TEAD4, TTN, UNC5C, UPF3A, VCL
